Paper: PMC11210199
Gene lists read by software from the paper's tables and supplementary files (Rummagene). Names were converted to human gene symbols, whatever the organism studied; row order is not kept.

Column: 13059_2024_3302_MOESM2_ESM.xlsx-ST1-Escape_Genes; 13059_2024_3302_MOESM2_ESM.xlsx-ST3-Escaped_HLA
Genes (88): HLA-DOA, CIITA, HLA-A, HSP90AA1, CALR, PSMF1, PSMA7, TAPBP, MEX3B, HLA-DMA, HLA-DPB1, KIR2DS5, KLRC4, HLA-DRA, PSMB10, CD4, HSP90AB1, KIR3DL1, HLA-DRB1, B2M, FAS, CD8A, RFX5, HLA-E, KIR3DL3, KLRC2, HSPA4, KIR2DS4, HLA-G, CTSL, PSMB6, HLA-DPA1, HLA-DMB, HSPA8, PSME2, KLRD1, CD8B, NFYC, RFXANK, PDIA3, HLA-DQA2, HLA-DRB3, HLA-DOB, IFI30, KIR2DS1, HSPA1B, ERAP2, CREB1, NFYB, HLA-F, ERAP1, LGMN, HSPA1A, PSMB11, CTSS, HLA-C, IRF1, CD74, HSPBP1, HSPA1L, HSPA6, KIR3DL2, KLRC3, IFNG, HLA-DQB1, KIR2DL3, PSMB8, NFYA, PSME3, TNF, KIR2DL2, HLA-B, KLRC1, HLA-DRB4, HSPA5, KIR2DL1, CANX, PSME1, KIR2DL4, RFXAP, HLA-DQA1, PSMB9, TAP1, TAP2, KIR2DS2, CTSB, HLA-DRB5, HSPA2

Column: 13059_2024_3302_MOESM2_ESM.xlsx-ST6-Immune_category
Genes (5): C6, C5, C4A, C3, C2
